Paper: PMC11592377
Gene lists read by software from the paper's tables and supplementary files (Rummagene). Names were converted to human gene symbols, whatever the organism studied; row order is not kept.

Column: brainsci-14-01089.nxml-Table_2-Gene
Genes (14): COMT, DBH, DDC, DRD1, DRD2, DRD3, DRD4, DRD5, MAOA, MAOB, SLC18A1, SLC18A2, SLC6A3, TH
